Paper: PMC10809117 (part 4 of 5)
Gene lists read by software from the paper's tables and supplementary files (Rummagene). Names were converted to human gene symbols, whatever the organism studied; row order is not kept.

Column: mmc5.xlsx-Sheet1-Unnamed_52
Genes (464): ZNF274, CHEK2, MAFA, RIPK1, AURKA, NFKB1, RIT1, ABCG1, LOC124900276, COL16A1, PRKAR2B, SH3BP4, FGFR3, TWNK, NRBP2, NLGN1, ANTXR2, TRIM52, PMAIP1, THSD7A, SMTN, RASL11B, GNG7, SSH3, SMAD7, IL1RAP, MED26, FRG2C, SLC2A12, TCIM, NOA1, APOLD1, RNF157, ARHGEF3, APBB3, KCND3, NPTN, RASD1, PNRC1, CCNE2, ST3GAL1, LARP1, ZBED8L, PDLIM7, TBX21, ARNT2, NXPE3, LRRC8A, EIF4G2, LHFPL3, GEM, FAM149A, NLGN3, EIF4A2, TUBA4A, SH2B3, CACNB1, NXF1, GPD2, CEP43, EIF5, SYBU, ISG20L2, RASEF, INTS6L, PRMT2, SEL1L3, RFX4, CTNND2, MANBA, RBM24, COQ7, SEZ6, PHF21B, FAM43A, MAFB, INSM1, NKAIN3, PRSS23, RASGEF1B, TUFT1, CD46, CASKIN1, LPL, MAP1A, DPYSL2, ZCCHC8, ARSG, GDPD1, HIPK2, EXT1, GTF2IRD1, SPARCL1, PCED1A, FTO, SYT11, LSMEM1, ADAT1, ADCYAP1, FSTL1, DOC2A, GRHL1, LBH, EGR2, PABPC1L, RECK, A2M, TDRP, RASSF2, TMX4, PRRT2, CASTOR1, MAST1, CORO6, C12orf60, CHST2, ALDH5A1, ARHGAP31, KLHL2, ARL2BP, ERMAP, PSMD11, LRBA, TM7SF2, MTHFD1L, UBASH3B, TRNT1, NUDT3, FANCL, IRF4, ZNF555, LPCAT3, GDAP1, EGR1, BCL10, SLC4A4, STAG1, BTG2, DDIT4, ZNF596, RGS2, PWP1, LIPT1, ARRDC4, DTWD2, ZNF300, HS6ST2, CLCN2, LIAS, JUNB, KCNH1, NR4A3, GABRE, HOXA10, YPEL1, SNAI1, TENT5C, MUC3A, EPN2, SEMA3F, NOS1AP, RSRP1, HEATR6, CNTFR, PCDHGB1, BTN2A2, CBR4, INSYN2A, EIF4B, ZNF275, KIF3B, TRAPPC2, HLCS, PLCB3, MYO5B, KIFC2, NEFL, TIPE1, MTSS1, NAV3, KLHL4, HIVEP3, EPHA4, CCNL2, CTSK, EFNA1, AMIGO2, NUAK2, KHDC4, LZTS3, UNC13A, ADAMTS1, FADS1, ANKAR, COL15A1, ZNF341, H2AZ2, BCL6, TOMM40L, SYNM, CNEP1R1, SGK1, NCAN, ADAMTS12, RPTOR, NFE2L1, MTHFD1, DNAJB5, PRXL2A, RUFY3, UHRF2, RGMA, KIFAP3, STS, TRPV1, METTL3, SLC6A16, EPDR1, ANKRD10, CYB5R5, CALCOCO1, SGCB, ARL6IP5, CDC37L1, TLN2, UNCX, HES7, SEZ6L, CA12, LDLRAD4, CCNL1, HSF4, FGFR1, SCFD2, RHOJ, CTNNBIP1, UNC5C, MMP14, PLXNA3, GCLM, CAMK4, MATN2, ZCCHC24, ARL4D, RFPL4B, TMEM97, ASH2L, MYLIP, BRPF1, PLK2, OAS3, NRP2, CCN2, C1QL4, TSHZ1, DHX32, SLC41A2, LOXL3, KYAT1, NTSR1, ATF3, OGA, SHC3, DCLRE1B, IRS1, GNG2, SEPTIN9, RGCC, LOC124900214, NAV2, TLX3, MXD3, ZNG1F, WWC3, GRK5, SMAD6, RBM15B, ZNF296, RFPL4A, RAB36, PML, SLC9A5, NRARP, WSB1, NDUFAF7, FAM193B, TOB2, KCNJ5, SHISAL1, IQCH, BMX, FOXG1, COL6A3, RPH3A, TXNIP, WSCD1, GSDMB, RTN1, GFPT2, VAMP1, ZC3H12A, RRAS, GNB3, ABCA1, HMGCS1, ORC6, ZGLP1, GATAD2A, SRXN1, BAG1, PAXBP1, MPP3, POLE2, ZNF692, CCDC97, MAMDC4, OXCT1, TSPAN14, GADD45B, SLIT1, PYGL, CORO2B, RPL7L1, FGF9, ALDH6A1, TEAD3, ICAM5, FAM114A2, CMPK2, HK2, SIPA1L2, CCNB2, BACE1, TIMP4, PTGFRN, MATCAP1, GADD45G, KBTBD2, NPTX1, OSGEPL1, TMCO6, CPQ, NFKBIA, DLX3, SFRP1, FOS, TOB1, FERMT1, ALDOC, FAT3, EFNA3, ZNF83, RHOBTB2, FBXO46, STK32B, RNF152, SPRY4, SEC31B, TBKBP1, CPNE2, ADAM19, TEFM, HES4, PRUNE2, LONRF3, NEFM, GCNA, FOSB, MORC4, SATB2, C20orf96, DDX60, VCPKMT, GATA2, BCL2, DIO3, CTNNA1, CHST11, EME2, SOX21, DHODH, ZNF57, VTI1B, RCOR3, ADGRL3, PGGHG, DNAJC10, ESX1, SYNJ2, CYP27B1, ERAP2, PRKAR1B, CDC25C, TRIM13, LGALS3, LRATD2, ZNF691, SDK1, ZNF853, SPRY2, GNB1, RAD9B, SAYSD1, ID1, F11R, ENPP1, SPARC, MST1, COXFA4L2, DPP8, RASD2, PIF1, IDI1, BABAM2, C11orf87, SFI1, COL27A1, CYP2U1, CDH4, GM2A, HAND1, ZC3H4, SEPTIN8, POLH, MPPED1, RPRM, ZNF224, EPHB1, CEP89, HIF3A, SQLE, PCDHGA12, MANEAL, MAP2K6, CCNG2, CPNE7, C6orf89, B3GLCT, CBX4, PCDH8, RIMKLA, KICS2, SS18L1, PHLDA1, SLC35E3, MICU3, PDZRN3, ZNF432, ARSD, DCAF4L1, NUCB1, SETD6, ZNF618, CCN1, DGKG, CCDC149, LIPA, LANCL2, ALDH1B1, CRISPLD2, MLC1, EGLN3, SLC7A11, LAMA4

Column: mmc5.xlsx-Sheet1-Unnamed_54
Genes (1964): HNRNPLL, PPIL1, MTRF1L, ABHD15, MYC, ICAM5, ANTXR1, GGPS1, POLE3, SOX1, MCM4, POGLUT1, LGMN, PIK3CD, NUP37, DBP, ING3, HR, ZMIZ2, QRSL1, FBXO46, LMBR1L, RBM8A, TIMCC, NFX1, BSN, GNL3, GLI3, CBX4, CCN2, VCF2, SLC26A11, SPECC1, RPRM, CDKN1A, TNC, HERC4, UGT3A1, PFN2, MLLT10, FUS, BUD13, LOC124904774, BCL2L12, UBE2L3, EFNB1, BLOC1S4, PRNP, IQCB1, REXO5, HOMEZ, GPR37, MAB21L1, TFAP2C, TMEM219, PKDCC, TMEM186, POLR1E, DR1, AK4, ABCB7, NDEL1, FOXO4, ZNF398, MLF1, ZNF79, LDHB, ZNF419, ANKHD1-EIF4EBP3, CSTF2, CCDC47, RTEL1, PPL, LCMT2, PPP1R13B, POLD3, CCDC13, RFPL4B, C22orf39, RIC3, GPD1L, LRRFIP2, MAPK1IP1L, ZNF808, GPHN, KLF2, CD276, WDR43, TUBB2B, GPC4, POFUT1, THEM4, CEPT1, ENC1, NLN, KIAA1755, CD58, LBH, RELA, PPARD, CLIP1, RMND1, RNF40, NFS1, BPTF, RARA, ZNF416, ATF5, USP6NL, DUSP7, ERCC6L2, LRRC37A3, RUMY2, PIGF, ORC6, MYCL, RNF220, DRD2, KLHL9, SPEN, TMEM209, DERA, SMCO4, PRPSAP2, THOC3, ARL6IP5, HEATR6, CTBP1, TST, PLD2, FASTKD3, MARCKS, SNAP29, DDX41, PEX7, LMBRD1, VAV3, CAMK2B, RD3, ANKRD27, GON4L, SF3A1, PHF12, PCNX2, TCF7, UBAP2, ZNF865, ZNF180, ZNF672, ZNF425, NFKB1, BLCAP, LOC124903757, GRAMD4, SDF2L1, CRYBG1, DDX21, CREBL2, TACC2, YWHAZ, MYADM, RPL21, DHX33, FDPS, NAV2, RRP9, BEND3, CDKN2C, CD164, TSTD3P, PHACTR4, PFDN1, FRS2, C6orf141, EFS, NEFH, KLHL36, SEMA6C, AP2S1, MT-ND4L, MGST3, CDKN2AIP, CDKAL1, CTU2, COPG1, GDAP2, TIFA, IDS, NATD1, NOLC1, UTP25, MTCL1, TMEM138, PKIB, CGNL1, ALG9, SF1, HPDL, ALDH6A1, HCN2, TMEM268, ARID1A, TOMM7, LRRC37B, ERC2, ARHGEF17, CTCF, KDM4D, PSENEN, SETD1A, ALKBH8, ARMCX4, FANCF, SRRM2, UBE2Q1, ATP2C1, CPLX1, ADAMTS4, CRY1, CHEK2, SLC44A2, ERVK3-1, KMT5C, BCLAF1P2, CHAF1A, TPRG1L, BRD2, CNKSR2, AMFR, TAF3, RNF20, DPM3, DCN, CIART, PLIN3, SLC18B1, MZT1, ZNF337, SLC35F4, TCAIM, NDUFB5, PRR14, NMNAT3, MFSD11, BRPF1, EP300, COL6A3, CTNNBIP1, ALDH9A1, RBAK, SLC66A3, AHNAK2, ALG2, KMT2A, SPC24, PRKAR1B, BAMBI, GNB2, ARLN, ZW10, HDAC5, SVBP, MT-ATP6, ZBED3, SELENOW, SCARB2, EFEMP1, LRRC42, CHD9, TANC2, CDC42EP3, SLC33A2, EGFR, ZDHHC14, FAM78B, HADH, HAGHL, PCSK2, ADD3, ANAPC11, EVC, GPALPP1, PRAMEF12, ZNF627, ZNF786, ARL2BP, DUSP6, FZD2, ZNF691, TMEM120A, SCP2, SLC9A1, CTAG2, H1-10, PDSS1, MPHOSPH10, KRI1, MTSS2, LANCL2, ZDHHC24, TAF1, CTH, RASGEF1B, RCOR3, BCL2L13, SELENOO, GLYR1, NR4A3, FAM76A, RFX3, TPH1, TGS1, COX14, FAXC, TTC1, ATP8A1, SLC30A1, DMAC2L, GTF2F1, ODF2, ANKMY2, ADRA1B, GPR155, TBX18, HGSNAT, MYOM1, DHX32, ZSCAN4, MIF4GD, PNO1, RSPRY1, ZNF304, L2HGDH, SPATA13, IGIP, QTRT2, PIGT, HAPLN4, GID4, MED1, MLLT11, ERCC6L, GMPPA, GPR137, ALAD, OSGIN1, TMBIM6, SHF, PDP1, LPCAT2, DNTTIP2, LBHD1, GYG2, UTP23, NEK11, DHTKD1, TMEM101, RAB8A, PLAGL2, ZNF583, FAM131A, NABP2, RAB3D, AK3, PVR, THBS3, C19orf25, VAPA, SLC43A1, PPP1CB, CLIP4, MAFA, ZNF84, CRAT, AKR1A1, CDIPT, CHN2, E2F5, TRNAU1AP, RFWD3, MYH9, SMIM10, RFX7, CASP2, CTNNB1, COA7, RBBP9, G0S2, TMEM59, ADAM28, ZSCAN26, CHGB, ARFIP2, DGKE, SART1, PUDP, TLE6, NAT10, MAVS, FTSJ3, KLF10, SON, C12orf43, CFAP210, GNAQ, MIXL1, H1-0, KCNQ5, TSC1, CAND2, YLPM1, ARSG, DIO3, HIKESHI, PLK3, BCL9, L3HYPDH, TRPT1, PLAGL1, ZNF281, YPEL1, ARID1B, MICAL3, GFM1, COG6, DNASE1L1, RHOB, NOPCHAP1, MCM8, GPATCH8, PRDX1, CFAP58, ESD, SERPINB8, ATP5MC3, NSFL1C, C16orf95, POU4F2, PPM1J, SLC33A1, FAF1, SOX9, KIF19, USP2, EPS15L1, UBAP2L, LTAP1, CDK5RAP2, ERO1B, ZDHHC6, HMGCL, PTGFR, C1orf226, SOX21, TRIM14, TCIRG1, GGT5, MAD2L2, PHAX, HSPA8, CTBS, MAP2K1, TSPAN5, RNF19B, PPP4R3A, PPM1D, AXL, P3H1, TBC1D23, EXOSC10, CKAP4, SLC27A2, RB1, FIP1L1, RPRD2, RCL1, HTRA1, HBEGF, GYG1, ZNF589, NOD1, KLHDC2, QPCTL, SCO1, EIF4E3, RRP15, B3GALT9, XXYLT1, CNRIP1, PHF7, UBE2L6, RABAC1, OBI1, MBD6, C8orf88, ZNF513, TYW1, DBF4, RAN, TACO1, DCAF4, ZNF346, SPAG1, BICRA, RSPO2, C1orf122, ACTR6, ANO10, STK17A, GLT8D1, IER5L, ZSWIM3, ADAM23, TMEM129, PPM1K, MMADHC, KCTD15, SPG21, GVQW3, NOL12, DYRK3, COXFA4, ENHO, TOP6BL, PIF1, GSN, TSC22D4, NLGN4X, FAM3A, SEC31A, GNL3L, SIX5, NARS2, PPP1R9B, HAP1, FBF1, RCVRN, PROS1, DLG5, TTC13, IGFN1, ZNF268, MVB12A, PPP2R5A, ZNF408, HMG20B, PMM1, AKAP1, FRMD4B, IFT70A, TMEM192, SOBP, RAB15, MDH1, DPF2, POLD4, DSN1, FSD1L, CPT1C, MTCL2, BTG2, SDHC, PMAIP1, ZC3H8, TP53INP2, MCM10, SENP2, STX18, PRRG3, CREB5, TMC6, CDCA7, MTHFD2, ZNF207, DEPP1, SSPN, AIRIM, COX18, MTERF4, UBE2E1, AUNIP, FRRS1, PAPPA2, HSD17B14, LYSMD4, MYH7, SIK3, CERKL, ECI2, TKFC, RBM6, NXPE3, RAB5C, DNAJC4, HSDL2, TTC28, INHBE, IGFBP3, ZBTB2, DRC8, PELI2, ATG10, PES1, COL5A1, STK16, CTNNA1, TIMM44, PSMD4, MRPS11, NOB1, TCHP, GPATCH3, PLPP7, OSBP2, COPG2, LOC124905331, CDC5L, ATP5F1A, ANKRD33, ZBED8, CMTM6, PNKP, FAM124A, PIM1, EDA2R, TOP1MT, TRMT13, IFT46, SLC75A1, PRKCZ, RSRP1, COA5, DIS3, CCDC61, CIZ1, PPM1B, NAP1L4, FERRY3, GPR75, TZMP1, NID1, ACYP1, GATAD2A, SLC7A6OS, GOLM1, CPLX3, ABITRAM, PGBD1, CHRNA9, N4BP1, STK32C, METTL8, EPHX2, ZBTB7A, GNPAT, DOK3, FBXW9, ATXN10, SELENOK, PNPT1, KLF6, LARGE1, PHYHIPL, MRPL46, CHAT, RNPEP, TDRKH, TMEM167A, PSMA2, PHAF1, NUDT18, BICD2, MID1IP1, UTP15, GLS2, PDCD11, TSPAN13, DHX9, ALPK1, CCNB2, PDLIM2, CD46, ENDOD1, SLC25A40, EIPR1, WASF2, SAR1A, MYO1E, NET1, PAAF1, ANKRD1, STS, EGR2, POGK, CACNB1, REEP6, AADAT, NUAK2, BRPF3, RBFOX3, SLC17A5, BCL2L2, NSUN2, CORO1C, CRTAP, EPC1, QRICH2, PRDX3, LOC124904176, SRCAP, GRAMD2B, ICE1, PXDC1, IQCC, SBDS, RPL39L, USP38, RBM28, PABPC1, TIPE1, CYP27A1, FANCL, SENP1, TMSB15A, MED26, PRKCA, PPP1CC, FRAT1, E2F1, MTM1, ZNF622, RC3H1, FAM193A, RPAP2, IL7, MVP, GDI1, TICRR, TBK1, NXN, KBTBD8, NANOS1, SYN1, SCAF8, SEMA6B, AHR, ADO, LDHA, PAIP2B, THRSP, NFKB2, SRGAP1, PINLYP, EML2, SYTL4, FEZ2, EGR3, ATP6AP2, AVEN, G6PD, KLHDC3, DDX42, ELMO1, SMG6, RIOK1, RFNG, TAGLN3, TNFSF9, COL1A1, STX7, ATP6V1H, XPC, BRMS1L, PLIN4, TRAPPC2, ZNF32, ZSCAN25, HNRNPA0, ATXN7, SDCBP, CHPT1, BCORL1, CNN3, PNPLA8, COPB2, METTL23, METRN, ACADS, FUZ, TRIM35, VMA21, PLGRKT, ZNHIT6, NUP43, NAV1, MTX2, DHX38, CMAS, IFITM1, CCDC86, PTCHD4, KLF7, INSIG1, PBXIP1, TMEM107, MACO1, HPS3, HKDC1, ALG6, HSPA4L, TESK2, HSD17B2, KYAT1, UQCRFS1, ANKRD40, METTL15, MED20, SCG3, TNIP1, SP2, ENTREP1, ERMAP, CCDC97, IBA57, CDK2, ZNF613, XTBD1, SFT2D1, NKIRAS2, JAKMIP1, PSPH, PRKAR2A, DERL2, MEST, DKC1, RNASEH1, MSX2, ST8SIA5, FMN2, TPM3, CDCA3, NFIC, GPATCH2, TRMT61B, FAH, MORN4, RPE, WT1, NOL11, NMNAT1, DDIT4L, PER2, ZNF142, TRUB2, KCTD6, CCN1, PRX, BOK, IFT88, NUDC, MMUT, PBK, POLR2A, KIF1C, NIT2, RASL11A, WDR54, STARD4, PIGC, FRMPD2, NOM1, TUFT1, MAPK7, C11orf71, TMEM141, CHD1, KMT2D, METTL3, RCCD1, GARS1, GOLT1B, C3orf38, ZNF7, HMBS, CELF2, RBM47, STIM2, ZNF275, IQCE, SPRTN, KMT2C, BMS1, DNAJC11, LAPTM4A, WBP2, ICA1L, CCDC137, SYNJ1, SPPL2A, BET1, MEMO1, PINK1, RINT1, BRK1, LETMD1, DYNC1LI2, MTHFD1, PPM1M, NCBP3, AMPD3, CCNYL1, COMMD10, PEX11G, CDC42, ANKS6, CCNI, SMIM14, THAP2, LDAH, BRD1, ZMPSTE24, FAM78A, ERRFI1, ARRDC1, NCKAP5, AZIN2, UQCRQ, RRP1B, MINAR1, GALK1, ANKRD13B, SFI1, ITFG2, NUDT3, MT-CO1, ZNF777, KPNB1, TAFA3, IVNS1ABP, CAMLG, ZMIZ1, RPS6KA5, H4C5, CPPED1, THUMPD1, GTF2H2C, NARF, NEXN, ZPR1, BCDIN3D, INO80, ALKBH1, ARRDC3, PRMT2IP, KLF15, FYCO1, SLC38A12, LOC102724159, ELAVL1, ECEL1, PGAP2, COX19, ZNF235, CDC42EP4, PLPP4, UBXN8, ZBTB1, OR51B5, BOLA1, RRP36, PCMTD2, BRD3, CHRNA3, DDX19B, CDK13, PSMD10, WWC1, SLC25A5, CA2, TADA3, TBX1, MT-ND5, PECR, STT3B, NUP214, WDR27, RYK, UBASH3B, SUPT6H, NF2, FAS, PRIMPOL, LOC124900276, SFPQ, ST6GALNAC3, DDA1, ZSCAN5A, PIGX, UNC119, PSME3IP1, SEPTIN2, KIRREL2, CIB2, MMAB, KGD4, BNC2, CCM2, CYFIP2, MAT2B, HIVEP1, PAQR3, SETD1B, ZFAND6, TAF4, PEPD, RTN4R, ARHGEF3, UBB, FIG4, SLC13A2, CRYZ, CHRNA1, SMAD1, MRTFB, RAB5B, BIN3, RAB26, IMPACT, STX12, HNRNPK, U2AF1, ZNF615, ALDH5A1, COX10, FSTL1, TIMM10B, CYP1B1, SLC35D4, ZNF134, FAM185A, ADPRM, ZNF331, CERS1, C3orf62, WDR5B, NXF1, EIF2B5, IRAK4, DDRGK1, NDUFA2, CHCHD3, DUSP12, RTN3, VEGFA, RTL5, ZBTB24, TRIM49B, SLC27A5, FUBP3, TMEM38B, PTBP2, NOS1AP, THAP1, TLK2, BAG1, RIMKLB, FAM120C, DDX20, GPSM2, SNTA1, ARVCF, GLIPR2, PGRMC1, SLC60A1, ITGA2, TIPARP, CPNE1, WASHC2A, MATN2, C8orf48, COQ5, NEURL2, LAMB1, LRRC17, NGFR, SCN3B, LONP2, CEP164, RMI2, SAFB, ASPHD1, GABRA5, CRTC3, PGGT1B, RAD21, GORASP2, BRMS1, ST3GAL3, POLR3B, GOT1, RECQL, ZNF174, CD226, SOX3, GCDH, CCDC174, OPN3, YIPF5, CREB3L4, CD101, BCL2L11, NDRG1, TMEM87A, WSB2, NOTUM, SUPT5H, GLO1, ERBB2, SMARCC1, NDUFAF6, CYP4F3, FAM13C, RAD18, NCOA5, ZNF14, SMIM8, MSMO1, WHAMM, RIOK2, ARL15, CEP78, GATA3, RAX2, SHROOM2, ZNF527, ZNF761, MT-CYB, TMEM64, BMF, POLR3C, CTNNBL1, STOX2, N4BP2L1, HNRNPUL1, CSTF1, DPH5, SLC25A1, SCAND1, PNPLA6, NOX5, MAPK12, YPEL3, HMCES, SMIM20, TCF4, SF3B4, CDK1, HAUS4, DHX34, G2E3, RIC8B, SSH3, DTX2, SOX8, CRYZL1, VOPP1, XYLB, COPE, PARM1, LNP1, H2BC18, TRMT6, SLC29A4, NOP2, ENDOG, JRKL, SUDS3, RUNX2, CCNG2, TRIM58, KLHL2, ECHDC3, CSRNP2, CDCA4, SPATA2, RIPK1, EZR, DNAJC12, MTHFD1L, FAM13B, SF3B5, TIAM2, PHLDB3, DCTN4, PRSS23, EIF3G, TAGLN, MPZL2, CHST2, RAB30, SMIM45, SSR3, CEP250, RSPH4A, LACTBL1, CRACR2B, ZNF391, TTC39B, GNB5, CCNJ, POFUT4, ANXA1, PRDM1, CITED2, DCUN1D4, SNX5, RHOT1, BZW2, ELP3, ZNF30, NAPB, DDX5, LARP1, TMEM80, STEAP1B, FOS, CASQ1, SART3, ARFGAP3, RLIG1, RBBP7, VPS4B, SYNDIG1, PABIR1, UTP20, GOSR2, DEXI, ZNF296, ANKRD17, C3orf18, FBXL16, MSANTD2, TMED4, NPM3, TXLNG, SUGP1, CEBPG, PPP4C, ZNF485, ADCY7, EPC2, C12orf76, WDR41, ZNFX1, ATXN7L1, SELENOS, CRTC2, PKP2, MCOLN3, FUT8, EAPP, TRERF1, RGS2, GLRB, KLC4, TMTC4, KMT5A, BCLAF1, RBM22, LEPR, SLC35E3, MCAM, GLUL, HSD17B7, CADPS, KIF5A, SDR39U1, NYX, ZFP62, SLC2A12, NECTIN4, BCAM, ANXA4, STON1, VPS16, NIT1, YY1, TCEA1, ARL10, ACBD4, MDM2, DNAJA1, RPP25L, ESRRA, SLC4A7, CCDC138, ANAPC5, FAM135B, ZDHHC22, NFKBIA, ZNF473, UAP1, CENPA, UFD1, CEP44, CEND1, DRAM1, SDAD1, HSD17B11, CTDSP2, BCL7B, LAGE3, PPRC1, RNF115, SLC25A20, OSGEPL1, EIF5A2, CNOT4, SLC1A7, SPTLC3, CRX, NR4A2, TFIP11, SYNC, MICOS10, FAF2, MAT2A, IKBKE, FOXD1, TMEM117, CDK12, CREBBP, AMN1, TMEM160, KLHL42, ELOA, ERCC6, PARL, HNRNPM, STOM, NDFIP1, YPEL5, DCTN1, FIGNL1, C9orf40, ZNF232, ARC, ARSA, DDIT4, KLF5, PSMD12, PAF1, DDAH2, GTPBP10, GPD1, ATP1A3, C16orf86, ZBTB18, ARL6IP6, LYSMD1, ISG20L2, GPBP1, ATP6V1A, GATA2, SEC22B, KLF4, DBR1, RXYLT1, NPS, RAB38, BBS2, FAT4, TTYH2, PPME1, TIMMDC1, MAP1A, BBS9, PTN, ZNF597, ZNF195, ABTB1, ZCCHC8, DHPS, MAML3, ZNF3, ENOPH1, AP1S1, SNAPC4, DUXB, ZIC2, SGK1, NEFM, MOSPD3, FOXJ3, PITHD1, IMPA2, RAP1B, APCDD1L, TDRP, PRRX1, TAFA4, ZNF317, CPSF7, HADHB, SFT2D3, TALDO1, NCSTN, PRPF6, OAZ2, SLC49A4, ASXL3, TERF2, SEMA3F, MGME1, ADA, CCDC60, RBM18, DRC4, C6orf120, TMEM68, PNPO, IL20RB, SEZ6, AKAP8, C4orf46, SKP2, IDH2, PEX2, TCFL5, ATN1, NUDT2, RPA3, KRT8, RCBTB1, INA, HEBP1, EIF1AD, WDSUB1, AGFG1, SDE2, NPTX2, PFKFB4, GPN3, DNAJC9, RSU1, OLFM3, P4HA2, C2orf68, TMEM65, GRIP1, FAM217B, IRF1, MATCAP2, POM121, MYBBP1A, TTC27, EIF2S3, PCIF1, RFK, METTL25B, NME3, KRR1, TMEM200B, HES6, SF3A3, RTN2, CBLL1, NSG2, NHEJ1, SUSD6, RHBDL3, PCLAF, MED9, SAMD4B, BTG1, POM121C, RGMA, NANP, GTPBP4, AP1S3, RAB3B, GEMIN8, ZNF287, SKIDA1, WFDC1, TWNK, ZFYVE19, LZTS3, LTV1, FOXK2, CHCHD2, TOB1, NIP7, ASB4, SFXN2, MKS1, UMAD1, OLAH, EEF1A2, IGF2, RBM19, BIVM, TRIM24, ACAA2, ABCA1, SRFBP1, SH3GL2, PTGES3, CEP85L, LCMT1, FAM110A, TMEM187, SRP9, POLR3F, PCF11, GLUD1, FBXO27, CRTC1, CRYAB, MAGEB2, UTP14A, UHRF2, KLHDC8A, SMARCD1, NFAT5, NCOA6, EIF2AK2, LRRC1, HCFC1, ARL8A, TRIQK, KNL1, CASC3, MIPEP, GALT, ARID2, NOP14, PARD3B, MFSD2A, HLF, SIRT4, HNRNPDL, FCHO1, IL17RA, CUX1, EIF4A2, MT-ND1, EBNA1BP2, LFNG, CCNG1, RABL2A, F12, NICOL1, OAZ1, PEA15, TRAK2, PLAU, ZNF143, BTBD8, TOGARAM2, COQ8B, SKAP2, LIPA, FGFR4, ETS2, PCLO, SERP1, USP36, GGNBP2, LAPTM4B, MAP3K4, UBTF, CHAMP1, ABHD5, RXRG, OXLD1, ASAP1, NIPSNAP3A, DYNC1LI1, ID4, GNGT2, GUCA1B, RBM3, MUC3A, TSR2, C17orf75, POLR1G, UBLCP1, SFSWAP, CEP89, ITPRIPL1, VPS35L, MITF, SLC1A3, NELL2, AP1G2, NIPSNAP1, NOP16, LRR1, PPP2R5C, NHLRC3, TLCD4, KCTD3, OCEL1, STEEP1, TM6SF1, DCP2, CCNDBP1, DCT, RPP40, EPHA4, TMEM135, PGBD2, UBE2E3, SRSF6, TAS1R1, FAM222B, RBM48, TCF7L2, USP8, RGS9BP, DCAF5, DUSP19, GAREM1, C1orf74, PGGHG, PRPF18, RPS6KC1, CXCR4, KLHL7, FKBP5, PCCA, GDF15, GCA, CPS1, TSPAN31, TSPYL2, JUNB, DCUN1D5, ATF7, IDI1, ELN, FOSL1, SEPTIN3, RBP3, NUMBL, LUC7L, KCNA1, VMA12, PCID2, INAFM2, IDH3A, LMTK1, KDM2A, CADM4, MTFR1, CAV1, ZNF674, EPPK1, ADRM1, CA12, CDH15, SULT1A1, LLPH, TFDP1, GPM6A, NUDT7, TMEM218, NPIPB3, TRIM4, DMAC1, KCNB1, TPM1, FAM117A, NRN1, WASHC2C, LTA4H, TBX3, TMEM60, TMEM214, STRADB, TYSND1, ANKRD46, DIP2A, ARHGEF25, SMARCE1, ARFIP1, PIGV, WDR12, PAQR8, ZNF343, TMEM44, KBTBD3, FZD7, ARPC1B, SLC48A1, PCDH10, MEIS1, TRMO, ATXN1, INSIG2, L3MBTL3, KLHL24, OGFOD1, COQ10B, BABAM2, ARL4D, ZDHHC3, MTF1, FHL1, EID2, RELL1, AIG1, MAP4K2, MROH1, ULK3, PPOX, TMEM276-ZFTRAF1, CCT4, OTUD1, FGFR3, S100A16, PTP4A1, ATXN7L3B, LRRC15, FGGY, PPWD1, SLC30A3, PPP6R2, LRATD1, FOXRED2, PSMF1, PSMD11, PUS7, THEM6, PRKCB, DALRD3, RANBP6, YY1AP1, PDZRN3, NOP56, DVL3, PITPNA, DDX27, ACTG1, CYP26B1, COX7A2, PRKAR2B, PIH1D1, TRIB1, GSK3A, HHEX, YJU2, PLA2G6, NDUFAF1, NINL, CDC37, SMG9, QRICH1, SLC25A44, PDE4A, HSDL1, BCKDHB, KDM6B, RAB22A, RHOQ, GLT1D1, TOM1L1, ETFA, TMEM45A, PWP1, RBCK1, OSBPL1A, UGP2, PLCB3, INTS6, CHN1, TMX2, TMEM54, ZNF827, JADE2, TRPM3, PHKB, C8orf82, SCOC, GDPD1, RAVER2, CDC25C, SLC34A2, CYB5D1, LGI2, ZNF37A, SLC16A6, DEPDC4, PRPSAP1, B9D1, ERMP1, EHD2, WDR3, SFXN1, PLK2, RND3, SMARCC2, LPL, RASD1, IRX5, CHTOP, ARHGAP39, BLVRB, DNM1, DESI2, UBP1, RNF141, SMAP2, ZNF384, SNAI1, ID2, RFXAP, SCAF4, TUBA1C, ZCCHC2, RNF122, MED29, GREM2, MINDY3, CDH11, PCYT1A, SGTB, ADAMTS1, ARL6IP1, CLPTM1, MAPK10, KDM4E, REL, PRCC, RASSF10, INPPL1, ZNF557, ZBTB35, SATB2, ZNF599, MEIOB, SNX18, KYAT3, SH3GLB1, TTC17, SCFD2, GPC6, PPP1R35, BAZ1B, C2CD2L, PCCB, ILKAP, TMEM131L, MMD, GOLPH3L, UBAC2, IKBIP, GSTZ1, HSBP1, SPSB3, DEPDC1B, TBC1D17, STX16, TXNIP, VASP, LRCH3, USP54, ZNF263, GGT1, KAZALD1, GRSF1, TSR1, USP46, GPC2, SMG7, DUSP22, TP53I13, TSLIG3A, ZNF26, SGSM3, NFATC3, MAK16, RWDD2A, VDAC2, PPP1R15A, NAGK, S100PBP, ANAPC7, SNRPA, NR1D1, GADD45B, ASAH2B, DDX19A, ARHGAP26, CNOT3, NUFIP1, NCOA1, SAP130, DNAAF10, ZNF75D, LSM12, PREP, RRP8, SETMAR, ATPAF2, RAP1GDS1, ERI1, HDHD2, NNT, CASTOR1, CRCP, EIF4E, TOMM20, SAMSN1, BRINP1, PSMC3, KDSR, MTRR, NPFFR2, UBL5, GAL3ST4, ZNF726, SKI, SDHAF4, OGDHL, SIRT5, C21orf58, PSME3, TMEM53, RADIL, LDLRAD4, SAP30BP, ZNF566, FAM81A, KRT17, LGR5, SAFB2, RTN4, TMEM203, MTCP1, SEZ6L, DARS2, SLC39A11, BEND7, BLOC1S6, COG1, PI4K2B, ARL8B, ELL2, HMGCS2, CGN, PGRMC2, LRRC51, SLC25A3, PRPF3, DEPTOR, FKBP15, TSPO, GALNT11, RNF6, NBR1, MARCHF2, ISYNA1

Column: mmc5.xlsx-Sheet1-Unnamed_56
Genes (1450): DNAJC10, SRSF6, ESAM, NGFR, BCL2L1, RAP1GDS1, FKBP15, CAT, BHLHE40, MKNK2, WARS1, C1orf226, RNF141, TRIM35, PRAMEF12, ZNF862, GNB1, GADD45B, CCDC17, GK, NLRP14, B3GNT2, CLK1, HELT, FOS, PCCA, SYTL4, IRF4, MTHFD1, NUDT17, VMA12, RAB33B, DLX2, NREP, FGF9, ANKRD6, ENPP2, TNFAIP3, DYNC1LI1, NPPC, CDC6, UCHL1, NUCB1, ARMCX5, SRSF1, LIMA1, CUBN, ATXN10, PLEKHN1, ZNF75D, DIO3, SPARC, S1PR1, GPSM2, HYCC2, SLC22A14, CTBP2, PLD6, TADA3, ANAPC5, TLCD4, CLU, GNPDA1, MATN2, ZNF473, DARS2, ZNF814, SOX3, APPL2, MTCL1, PLS1, VRK3, ETFDH, DERL2, QPRT, PHYHIP, ADAT2, SPRY1, ATP6V0E1, PELP1, C6orf89, EPM2AIP1, CALM3, LOC105376335, ZNFX1, PDE6H, RNF149, AMH, FADS6, ACTN2, C6orf120, IRF1, GPR50, LRRC69, COX6B2, SETD3, PPP1R15A, PLIN4, PLPBP, PAAF1, ACHE, DMPK, PRMT3, BACE1, SERPINB9, SERTAD3, PSMD4, CEBPG, MT-CYB, TRERF1, MMUT, MTPAP, YES1, KIF1C, STRBP, BTK, NCAPG2, DNM1, FOSL2, P4HA2, ODAD3, ZNF26, ABHD15, MSX1, PI4K2B, AREG, GOLM1, PNMA2, FAM43A, ERRFI1, KCNG4, PIM3, EBLN2, GNAZ, MTFR1, FGFR3, PDE4D, COPB2, FBH1, SIX2, C9orf72, INA, CCNG1, H4C15, HYPK, SOX8, RECQL, CBFA2T3, OTUD1, CAP2, SEPTIN9, TRNP1, MAPKAP1, ELL, GNB3, PEX13, ABHD5, BECN1, SIRT1, NBR1, H2BC21, ANXA4, MTURN, POC1B, H2AZ2, C11orf96, RXRG, EPB41, ZNF225, SOCS3, FAM107B, SF3B4, NFKBIZ, FDPS, UST, TIAL1, TSC22D2, GABRE, ZNF383, NABP1, INTS6L, TGIF1, GNPNAT1, C2orf42, ALG2, NEFL, PPP2R5D, KLF4, EFNB1, TRNT1, IRX5, UBE2J1, WDR87, PPP1R21, SNIP1, FAM193B, MOSPD1, DHX32, NOP53, IL16, STPG4, SLC39A9, ZCCHC12, HBEGF, PML, MSI1, MAGEA3, ADRA2C, EIF2AK4, ACADVL, CCDC200, WT1, ICA1, COMP, CDC42EP2, MLH1, BKGD, GEM, ANKRD27, BCL2L11, ARRDC4, ZNF654, ZNF256, DCTN2, DUSP7, SRGAP1, CEP44, DEPDC7, TRIM51, MT-CO3, PHF6, LIF, RIPK4, XRCC5, CHN1, ST8SIA5, ERI2, SEC24D, ZSWIM6, AMD1, ZNF394, ZDHHC9, CLK3, HDAC1, CEBPA, CDO1, SNX16, GPC3, PEPD, LNP1, GPR3, DDX5, BRD2, NELL2, PHF7, CLK4, CRTAC1, PPRC1, DCPH1, TMEM97, SRRD, HSD17B6, LRRC37A3, GADD45G, N4BP2L1, PRRT2, IER5, EPHA2, ANAPC7, KAT14, CERK, VEGFA, POTEM, C18orf54, CD68, RCBTB1, CCDC163, SEPTIN2, TCF7L2, SLC9D1, H4C5, ZNF284, IDH1, CIART, FOXG1, VPS8, PCDH7, BTNL9, CARM1, HDAC6, CPE, ARSG, SOCS1, POT1, SETD1B, NUP35, STRADB, ALKBH1, TBC1D30, ANKS6, GLS2, THRA, SLC15A4, ZNF2, LOC124901232, ZNF200, SLC41A3, YY1, CT55, SSRP1, RS1, SPIDR, ZNF785, PJA1, LAS1L, AGBL3, ARMC5, SEC22B, JUN, KLF7, PCGF5, GOLPH3L, FOXM1, GHITM, SCARB2, ZNF300, NUAK2, RHOV, SPIN4, ZNF34, TRIQK, GRAMD2B, DUSP1, KBTBD2, GPATCH3, BLMH, PAQR3, ZNF211, BICRA, MSX2, SCARA3, ZSCAN5B, ANKH, PDAP1, ARHGAP29, LRRK1, TAF11L11, DYRK3, COMMD2, EFNB2, SPRED2, YRDC, AHCYL1, DESI2, EPS15, IRX4, NOVA1, EN2, HHEX, ALDH7A1, BCL2L2-PABPN1, LOC102724428, WASHC5, ALKBH3, BIRC2, BAG3, MIOS, DLL4, CYP1A1, RCOR3, ATP6V1C1, VCPKMT, ZNF555, SLC35F5, ITPKA, PDGFC, OSBPL1A, PTCHD1, IQCN, DBR1, KCNE4, CA2, POLM, REEP1, STARD5, NR4A3, BAIAP2, KLC1, ZWILCH, STX1A, NUDT12, HAPSTR1, F2R, ZC3H12A, FAM76A, NFE2L1, SLC44A5, TIMM29, DUSP4, MIDN, ARHGEF25, SLC43A2, FTSJ1, PLEKHG2, CDKN1A, JMJD6, TRIM51G, C1S, MACROH2A2, SLC6A20, RNF13, EGLN3, RFX5, CARD8, ID1, TMBIM6, RFC4, MCCC2, KHDC4, SKP2, ZNF622, RBM47, ZFP36L1, TPTE, CTNNBIP1, MIMS2, GALNT11, HRH3, RASA2, PPEF1, GZF1, MLLT11, CASP2, DDIT4, MED15, GRIK4, FOSB, HMGCS1, NOG, NIP7, FRAT2, RNF24, MRS2, MAPDA, LAG3, MAFA, PPP1R3F, PAPOLA, LDAH, HEXIM2, MYEOV, HSDL1, PAICS, MEX3B, CYP1B1, IGF2, TBX21, CACNG8, ACAT1, DDX20, ADM, FEM1C, GALNT1, ADGRB1, NOP56, GCNA, BAMBI, KLHL12, MAPK9, ZNF597, ELAVL3, NELFA, SOX9, EIF2AK1, FRG2C, TOR4A, PRPSAP2, TFAP2C, RGMB, HBA2, PNMA1, KBTBD8, EFCAB10, DAP3, ZNF268, POLH, TMEM236, UAP1, TRIM36, OTULINL, PRDM1, CACNB1, TMEM68, RNF227, EIF1AX, CDC42SE2, NFIA, XPOT, POLG2, AK2, LZIC, ILF3, SKAP2, MAGEA10, PHLDA1, TRIP10, PLCD1, ZNF540, CLDN12, CBX4, THEM4, PRIMPOL, SNX18, CABP5, PKIA, NNT, ATF7IP2, RMND5A, NOP2, OVOL1, POU3F1, MAP3K8, ERGIC1, CDKAL1, INTS10, FIGN, MRAS, MSL2, ATF3, PLA2G4A, SLC18A3, ZCCHC8, DCT, H2BC8, NCOR2, RFPL4AL1, RNF225, SMG8, CCND2, VAX2, SOX15, GMCL1, MRE11, PYGL, ARC, KDM4E, DOK3, PRAMEF1, PABIR2, ADM5, PHOX2A, TXNRD1, FADS1, ZNF263, EML1, LRRC17, S100Z, NFIC, STX11, ITGA10, TMEM59, GPD1L, RPRD2, BTBD19, ACSL6, COL6A1, PLS3, GRB2, RRAGD, LRIT3, NABP2, PDCD7, FBXL5, CTSL, EFCAB8, ELOVL2, HES7, SSX2IP, TRIM49C, C2orf66, OSGIN1, PAM, LAPTM4B, ZNF416, RPN1, CACTIN, GGT5, AGFG1, SMARCD1, TESK1, ELL2, TSPYL2, ZNF281, SQLE, LOC124902693, SLC35G1, RARA, TENT4A, ADD3, DUSP10, TMEM150A, CPSF7, TFDP1, SAMM50, OSR2, IL12A, DACT3, ATG14, CMKLR1, HP1BP3, AP3M2, PDK2, VIPR2, SRP9, TUBB4B, ZFP82, KCNN2, RASGEF1B, PCDH8, CDHR4, CTDP1, RHOB, MSANTD2, MATR3, POTEG, ABLIM1, MMD, MLLT3, ADAM28, CHMP3, CDC25A, WDR41, KLF5, IMPA2, ACTN3, EED, ADRB2, CCDC137, PRKACB, KLF2, BICDL1, RBM15, PTGR3, TRIM49, NEUROG2, KPNA6, NARF, ERV3-1, SLC25A13, PLK5, FSCN2, TMEM87A, ZNF3, INSIG2, IDI2, SEPHS1, VAMP1, ATXN2L, CSRNP1, FAM222B, MB21D2, EXTL2, ZNF850, GSTA4, PCBP3, NEDD9, CADPS, PRKCA, SKI, PCDH19, SRSF2, GNRH1, GLUL, JAG1, ZNF112, CUL4B, PRAMEF15, ZNF773, STX3, KRT14, HINT3, VPS26B, SLC44A1, RGS12, HLX, RPL39L, NTN1, HAUS8, DEPDC1B, MPP7, FSCN1, ADD1, PACRGL, GDAP1, GEMIN8, PUDP, UMAD1, KDM2A, B3GLCT, FZD6, CMBL, LIG1, FRRS1, LSMEM1, NF2, CDKN2D, CDKN2AIP, PYGM, PLPPR3, NFKBID, HES1, ERC2, MYADM, CHAF1B, TSPAN18, PTPN11, WDR1, GGT1, TEX14, CCN1, CDC45, NEUROG1, BPIFB4, PPIF, RNF25, RND3, DNASE1L1, EPHB3, ENOX2, IFNGR1, BTBD3, LAT2, PCGF1, AXIN2, TAF11L12, TMEM74, USP28, TBX3, COX19, CYP3A5, FAM124A, DNAJC9, MRPL42, FAM117A, NOL4L, PDCD4, RTL5, ZNF296, RBM24, NFKBIA, ZNF827, ODF2L, HOXD13, ZSCAN5C, IL20RB, PKM, CCDC127, TMEM151B, HOXD1, PCGF6, PTPN22, SIK1, MFSD2A, TRIM13, PLK2, MED28, KCTD20, TRPC5OS, ZNF557, RHBDL3, MYLIP, TM7SF3, PDGFA, PITRM1, ADD2, PHLDB3, CACNA1A, ETV5, YPEL1, HCST, SOX11, C1orf162, SULT1A1, OVGP1, EGR3, TRIM48, PGM2, TUBB3, RASL11B, CFAP96, IRAK4, ERF, BCL3, SHISA7, GMEB1, CD99L2, TIPARP, H2AX, SLC16A6, DZIP1, B4GALNT1, SPRED3, ZBTB2, AMOT, SV2B, GNG12, GRAMD4, VASH2, SYBU, H3Y2, ID4, H4C8, CCDC80, EFNA2, CHN2, AHR, CCN2, CD70, ACAA2, ZFP37, RAD21, NINL, MDFIC, UROS, BCAT1, FBXO32, HPS4, TOB2, TAF11L14, SCAF4, RRM1, BIVM, OSBPL2, ADAMTS1, ACTN1, EMC3, RNF26, SDHC, HES4, ING4, ZNF526, JUNB, OSGIN2, CPEB2, TIMELESS, MAP1S, RBM48, SKIDA1, POLR1E, ACVR2A, ZCCHC3, POLR1C, TUSC3, EGR2, PTPRN2, SLC25A20, METTL4, FHL1, AURKA, ZNF207, GPR158, BCL6, MAP2K5, TCFL5, AJM1, TMPRSS9, KCNC3, KLHDC2, TRIM52, MAOA, NUP54, NAGA, GRAP, SERTAD1, OLAH, PABIR1, PHF12, SP9, ZNF274, RANBP3L, FAM114A2, RCAN3, MSI2, SIL1, ZNF580, DSTYK, NSD2, NXPE3, THG1L, AFG2B, FRG2B, MBTPS1, ALDH1B1, PCF11, GPNMB, ZNF703, MPPED1, NFATC1, FGGY, CDC37L1, CCT4, ASPH, NDRG3, FZD8, CERS4, STRAP, RLF, ARK2C, SHISA2, DIPK2A, PHF23, UGP2, MED26, JAK1, PKIB, PROX1, COG6, PRCC, SLC26A4, HSBP1, FGF18, TTI2, ETFA, ZNF16, RHOA, HLF, STN1, SHISAL1, TUFT1, CNDP2, FBXO9, SRSF7, DLX3, SLA, CSPP1, XPNPEP1, BRPF1, C2orf69, DCLRE1A, NIF3L1, ARRDC3, TMEM263, UBL3, ANXA11, EIF4A2, ATP11C, CCNB2, SLC7A11, PPTC7, AIFM1, SLC35A3, PHTF1, RND1, STK25, COL25A1, GPAT4, TMTC4, TUBB2A, WDFY2, SLC34A2, ZNF596, CRISPLD2, BZW1, IL18BP, GPD1, SLC9B2, TNPO3, KCNA1, WDR74, NUP43, NOS1AP, ATOSB, CSKMT, PNLDC1, ZBTB17, GSTM4, GM2A, GANC, ZNF578, DAP, TMEM209, ALKBH4, GATB, CORO1C, TRPM3, KLF10, SIK3, TRIM49B, SAP25, SATB2, ZNF565, MSRB3, IER5L, ATXN7L2, BYSL, ZNF57, YIPF1, EIF4E3, TNFRSF12A, LZTFL1, GBX2, DCAF4L1, RUVBL1, TDRKH, SPRY2, VGF, CHIC1, SYNJ1, RGS16, NXF1, ZNF408, MORN4, PTGFR, UBA5, SLC71A2, RSBN1, TFDP2, CPHXL, SLC36A4, CDH20, THAP9, GARIN1A, NT5C2, BMP4, FAM20B, C22orf39, NETO1, DLD, YJEFN3, DUSP5, ZNF746, EGFLAM, CITED2, SPATA25, MEX3C, ZBTB7A, HEXIM1, SLC30A7, C5, PRMT2, TYW1B, ISG20, ACTL6A, ZNF124, CERKL, ZDHHC4, CGGBP1, LTBP2, PLEKHG4B, GFM2, PHKB, LOC124903566, SLC35D4, CCNA1, ING1, DBNL, SHLD2, SSR3, ZBTB43, PPP2R3C, ISL2, SRSF8, EXOC4, KDM6B, HADHB, LIPA, RIN1, TRIM72, MMP2, ZNF230, HAP1, ZNF155, PLAC8L1, ZNF224, NR4A2, GRPEL2, LAMP2, NRARP, RAB31, MAFB, TXNDC16, ZNF671, BCORL1, SORBS1, ORC6, GATA2, CRHBP, TBC1D1, HNRNPK, CTNNA1, FIG4, CD101, PLK3, TBC1D22A, TRIB1, CTBS, AP1AR, SLC25A28, TERF2, RELA, IQCH, ZNF485, NRDE2, TAFA3, ZIC2, WDR31, CSNK1G2, SERTAD2, MBD3L2B, THBS2, CNN3, RPUSD2, PRELID3B, LOC124903211, FAM149A, EIF4G2, GCLM, OSBP2, VTI1B, PRIM1, ZNF503, COA7, IRF2BP2, RXYLT1, SUMO4, CHRNA9, RBBP7, WSCD1, RRAD, CCDC62, SLC6A15, INIP, CDCA7, MUC3A, TAMALIN, LOXL2, GADD45A, RTN4, ESS2, YTHDF2, NOM1, FBXL12, CCDC92, ERLIN2, GLIPR2, BICD2, PPP1R8, PER2, PCDH10, GRK5, FBLN5, MBD3L2, ZNF180, BRD3OS, ABCE1, GARIN4, RSRP1, BABAM2, UBE4B, EPPK1, EPHA4, ZIC3, MED17, THBS1, LRRC39, PRTFDC1, ARPC1A, H3C6, KLF18, TTC23, YARS2, ARHGEF9, A2M, KLHL11, SYN2, GRPEL1, PLA2G12A, LOC124902928, ZNF10, PBK, TDP2, USP33, MTF1, GLT1D1, DUSP2, CHDH, PWP1, CYB5R5, CD14, CCDC9, NIPSNAP1, INSM1, ARMCX3, TLX3, EPRS1, CRTC2, ACSL5, PCDHGA10, CSRNP2, GRHL1, PHLPP1, INTS6, KCNJ2, TP53RK, ATP2C1, MUC12, KIN, KLF6, DLEC1, YWHAZ, LNX1, TGFB2, ECI2, PPP2R5C, ARL6, LOC124900276, RHBDD1, EIF3L, OSR1, PFKFB3, UGT3A1, IMPACT, SEPTIN8, CCNI, RC3H1, ZSCAN31, STX7, SDC2, NDRG2, AVEN, CSDE1, GTF2B, CCNDBP1, DCAF16, CLDN16, ZNF789, PTPN6, SPRY4, TCF24, HSDL2, SPATA2, FAABTP, ZNF14, ENTR1, TICAM1, ETV3, EPC1, PDIA6, KANK2, DUSP6, DTYMK, RD3, MUC1, ACY1, ZNF500, RASD1, BMF, L3MBTL1, SNF8, ZNF664, H3Y1, ODC1, PRXL2A, NEK11, SPIN1, SFI1, CLIC4, PRDX4, JADE1, MSH2, GPC4, ARL1, BBS2, AIPL1, ERMAP, RCN2, H2AC17, PRAMEF20, PLEKHB1, SUMO3, TUBA4A, AAGAB, ALX1, CAPN2, H2AC8, ID2, OLIG2, RRAGC, PRR22, TSG101, SLC39A8, TOB1, MSL3, C17orf75, SMAD7, ZNF157, USP2, FAF1, SPAG5, NPTX2, CMTM1, LOC124900214, TM2D3, RRAS, ZNF566, ZSCAN4, ITGA8, RSPH9, ZSCAN21, CA8, PITHD1, BLOC1S6, SPON1, CLEC3B, LRCH1, ZNF574, SNAI1, CHAC1, C3, PPM1D, NCAPH, COG1, NEFM, UNCX, FOXO1, POFUT4, NGLY1, BCL2L15, HSF2, TENT5C, RHOT1, SGK1, MPP3, ENSA, PAK3, ANXA6, STAU1, ZNF544, MYBL2, CYFIP2, RNASEH2C, EVC2, AGL, ZNF764, UNC80, RUNDC1, PMAIP1, SARAF, MT-ND6, RGS2, UTP23, MELK, WFIKKN2, KRT16, RFPL4B, DYM, CNTFR, TNFSF9, RASL11A, SKIC3, FOXO4, CDC42EP3, NRDC, MXD1, PEX2, LRRC34, CDK5RAP3, GPBP1, SMIM14, PLEKHO2, SPDYA, PHAF1, PBXIP1, ZC3H3, ESPN, MT-CO1, ZNF461, MYC, LYPLA1, FOXA3, SLC25A40, IDH2, PIH1D1, TRAPPC14, ARPC5L, RNF182, GLT8D1, PLXNA3, RFTN1, MYD88, MLX, IFRD1, FAM114A1, TAF9B, ZNF222, RAD51, COPB1, ATF5, ZFPL1, TLE4, TWSG1, CXCR4, TXNIP, CLEC4A, ARIH2, BCAS1, PRR20G, YWHAQ, TMEM107, EIF2S3, SEC23A, COL11A1, LYRM2, RFPL4A, IRX2, MAFF, MIER2, DUXB, DR1, BAG4, RHOBTB1, HIGD1A, CCBE1, IGFN1, ZNF398, VPS4A, RIT1, DUSP22, SCGB2B2, RPL7L1, ZNF202, CDC42, ANKRD33B, GPX3, GLCE, HDAC9, EXOC3L2, NAAA, ZNF777, SERINC3, C9orf152, BCL10, LGMN, AUNIP, PARD6B, TAPT1, CCNL1, ZPR1, TMEM106C, REV1
